Source: Rummagene, which extracts columns of genes from supplementary tables. Genes are given as human symbols even where the study used another organism, and not in the table's order.

Genes (36): BEGAIN BMAL1 BSX CA10 CCDC85A CRTC1 ECE2 EEFSEC FTO GAB2 INHBA IQCH JADE2 KDM3B KLHDC8B LIN28B LRP1B MRTFB NFAT5 NR4A2 OLFM2 PCSK2 PEX2 PHF21A PLCL1 RBM6 RORA RXRG SEC16B SKOR2 SLC14A2 TMEM18 TMEM38B TRIM66 VGLL3 ZNF483
Column: v1.xml-Table_1-Nearest_gene_s

Genes (10): BDNF FAIM2 FTO GNPDA2 KCTD15 MSRA NEGR1 SEC16B TFAP2B TMEM18
Column: v1.xml-Table_2-Nearby_Gene

Genes (9): CABLES1 CENPW HMGA2 LIN28B NOG PEX2 SCMH1 TBX2 ZBTB38
Column: v1.xml-Table_3-Gene

Paper: PMC3140055
